Paper: PMC9803578
Source: Rummagene, which extracts columns of genes from supplementary tables. Genes are given as human symbols even where the study used another organism, and not in the table's order.

Column: BMRI2022-6464431.nxml--Gene_name
Caption: Based on the analysis results of PRM validation in **Table 6**  PRM validation of differentially expressed proteins between the Z and AZ groupsCPN2APCSAPOBC8BGPX3SERPINA7F13BSERPINF1AFMF11LBPTFAPODITIH4ALBSERPINA1GSNAGTPROS1FGAITIH2SERPING1PON1F10C3CPC1RC4BPAA2MSERPINA3C7ITIH1F12KRT1TTRKRT2IGLV1-36B2M
Genes (37): A2M, AFM, AGT, ALB, APCS, APOB, APOD, B2M, C1R, C3, C4BPA, C7, C8B, CP, CPN2, F10, F11, F12, F13B, FGA, GPX3, GSN, ITIH1, ITIH2, ITIH4, KRT1, KRT2, LBP, PON1, PROS1, SERPINA1, SERPINA3, SERPINA7, SERPINF1, SERPING1, TF, TTR
